Paper: PMC13746422
Source: Rummagene, which extracts columns of genes from supplementary tables. Genes are given as human symbols even where the study used another organism, and not in the table's order.

Column: v1.xml-Table_3-Gene
Genes (24): APBA2, SFRP1, NEUROG1, TIMP3, HLTF, CDH13, APC, SEPTIN9, CACNA1G, CRABP1, VIM, APBA1, MLH1, DAPK1, RASSF1, CXCL12, IRF8, MGMT, RUNX3, IGF2, CDH1, ESR1, SOCS1, SLC5A8
